Source: Rummagene, which extracts columns of genes from supplementary tables. Genes are given as human symbols even where the study used another organism, and not in the table's order.

Genes (18): ATM CATSPER3 CD24 COL4A5 FAH GPRIN2 ITPR1 KMT2C KRT4 MAP2K3 NT5DC4 NUFIP1 OTOP1 PCMTD1 PRIM2 SIGLEC5 TTC38 USP7
Column: CEH-6-42841.nxml--Gene
Caption: nucleotide change. These mutations, which are the same in all patients, are shown in **Table 2**  In 10 patients, commonly identified, mutated chromosomes, genes and SNPsNBPF19, NBPF20, NBPF8, NBPF91NT5DC4ITPR1OTOP1CATSPER3PRIM2KMT2C8PCMTD1MIR12997GPRIN2ATMKRT4NUFIP1FAHUSP7MAP2K3432SIGLEC5TMEM189-UBE2V1, UBE2V1BAGE, BAGE2, BAGE3, BAGE4, BAGE5TTC38COL4A5CD24

Paper: PMC7816631
